Paper: PMC7787305
Source: Rummagene, which extracts columns of genes from supplementary tables. Genes are given as human symbols even where the study used another organism, and not in the table's order.

Column: NIHMS1655157-supplement-Appendix.docx-3-Supplementary_Table_3_Differences_in_expression_of_Redox-detoxifying_related_genes_between_cisplatin-resistant_and_sensitive_cell_lines
Caption: over 7, purchased from ATCC and maintained as recommended. Cell authentication is shown in **Supplementary Table 3**
Genes (42): APOA4, APOE, BACH1, BACH2, DUOX2, GPX1, GPX3, GPX4, GPX5, GPX7, GSR, GSTK1, GSTM1, GSTM2, GSTM3, GSTO2, HBA1, HBA2, HMOX1, HP, LPO, MGST1, MGST2, MT3, MTARC1, NFE2L2, NOS3, NQO1, NXN, PRDX2, PRXL2A, PTGS2, PXDN, S100A9, SELENOS, SLC30A1, SOD2, SOD3, SRXN1, TP53INP1, TXNRD1, TXNRD2
